Gene lists read by software from the paper's tables and supplementary files (Rummagene). Names were converted to human gene symbols, whatever the organism studied; row order is not kept.

Genes (236): EOGT EHMT2 PTCD3 GATAD2A TCHP USP15 ANKRD11 INSR TBL3 ERBB2 ZBTB43 ZFHX3 KAT7 WWC1 C6orf132 C8orf82 GATAD2B TOR3A SAMD1 ZBTB20 LONP2 GEMIN7 SRSF7 NCKIPSD TRIB1 MYH14 SPTAN1 KARS1 SPPL2A KDM2A RAB8B ZMYM3 TUBB4B LARP1 ENTREP2 MOB2 HIC2 SPRYD3 AGO1 DDX54 SETD3 PTPN23 ERC1 SPATA2L SOCS7 NFE2L1 KPNA6 ATP6V1C1 SF3A2 BCOR N4BP1 TMCC1 CASP3 EZR CHD4 CUL7 AP3D1 TTC3 MGRN1 ASH1L CLDND1 NACC1 ZNF462 IGF1R MYO1C PXN MIER2 USP27X CCDC117 PHKA2 GMNN CNOT1 EPS8L1 UBR4 DTYMK RBM10 DEPDC7 MAVS FOXO3 RALBP1 GGH NFIC TBL1X FOXN2 MAP2K7 FOXP4 NEDD4L ARPC5 GNL1 TAF6 ZBTB7C ZKSCAN7 GTF2F1 RABGGTA ZMYND8 AHCYL1 KIAA2013 XPO5 SCRIB PPME1 SIK3 CTDSP1 ANKS6 BLCAP TCF25 PRKCSH PRDX4 LRR1 IP6K1 CLCN7 LRRC40 PACSIN3 BPTF ACTN4 CCNL1 N4BP2L1 ZNF48 AKAP13 EIF4A2 CCNI KIF13B TMEM94 DDX27 GPCPD1 PACS1 STK38L GPR107 PLEKHA4 ASMTL KLHDC4 USF3 SMG6 ZNF765 NAB2 CELSR2 ARF3 TSSC4 ARHGAP15 C2CD3 LAMP1 HDAC11 TIGD7 LXN INF2 TIA1 TCF20 PGPEP1 ZNF282 GRIPAP1 MED16 SLC25A23 IRGQ CDK18 HIPK2 UBE4B TMEM218 SAMD4B LYPLA2 GOPC GCA HNRNPC JADE1 NHSL3 EZH1 URGCP PPP1R13B NELFA POLR2A DLGAP4 ARHGEF5 PDPK1 CCDC85C GPX7 CDK1 DGCR8 ZBTB7B MARK2 CDC42BPB OTULINL PALM3 ZNF629 ZNF784 PRR12 DDR1 SRSF3 GDI1 MCEE C6orf47 OSTM1 ZNF579 GMEB2 MNT ARFGAP2 DHX30 MAP3K9 TJP2 ARHGAP1 NIPAL3 NRAS ARID1A WIPF2 CXXC5 ZRANB1 CTBP2 XPO1 PPP1R9A RFX1 LTBP3 FXR2 ZNF768 MKNK2 PC FKBP9 GSE1 CREB3L2 CUL2 AJUBA FAM168B MPHOSPH8 IL33 HNRNPUL2 RAB11FIP4 GNA11 ZBTB47 FNBP1L TNPO3 MTHFR HDGF HGSNAT CIC RAD51AP1 USP22 ADGRG1 SLC25A46 GTPBP6 THRA
Column: 259_2015_3303_MOESM5_ESM.xls-geny239_AN2_AN4_ekson-Unnamed_1
Caption: chance. These 300 transcripts corresponded to 239 known genes (Table 2 and Supplementary Table **S2**)  (XLS 70 kb)

Paper: PMC4869750
